Gene lists read by software from the paper's tables and supplementary files (Rummagene). Names were converted to human gene symbols, whatever the organism studied; row order is not kept.

Genes (10): CD276, CD40, CD46, CD47, CD55, CD59, CD68, CD81, CD82, CD99
Column: fphys-07-00559.nxml--Gene
Caption: particular those involved in the inhibition of the immune system activation such as CD47, CD**5**  CBD modulated the transcription of genes codifying for the antigenic repertoire of hGMSCsCD276CD47CD55CD40CD46CD59CD68CD81CD82CD99

Paper: PMC5121123
